Paper: PMC8372768
Source: Rummagene, which extracts columns of genes from supplementary tables. Genes are given as human symbols even where the study used another organism, and not in the table's order.

Column: v1.xml-Table_2-Gene
Genes (9): ICA1L, FURIN, AIDA, NBEAL1, LPL, WDR12, ZBTB39, FAM117B, FES
